Paper: PMC11060700
Gene lists read by software from the paper's tables and supplementary files (Rummagene). Names were converted to human gene symbols, whatever the organism studied; row order is not kept.

Column: v319.xml-Table_2-Protein_Name
Genes (13): CD180 CYLD IL10 IL1R2 NLRC5 NLRP11 NLRX1 OTUD5 PHLDA1 PUM1 SOCS1 TNFAIP3 USP38
